Paper: PMC11228401
Source: Rummagene, which extracts columns of genes from supplementary tables. Genes are given as human symbols even where the study used another organism, and not in the table's order.

Column: mmc1.pdf-6-T_cells; mmc4.pdf-25-T_cells
Genes (21): ICOS, CD38, CD274, B3GAT1, NCAM1, CD4, IL7R, CD27, TIGIT, TBX21, CCR7, KLRG1, CEACAM8, SDC1, KLRK1, KLRC1, CD28, CD226, PDCD1, CD5, PTPRC

Column: mmc1.pdf-6-NK_cells; mmc4.pdf-25-NK_cells
Genes (12): IL3RA, CD14, CD27, KLRC1, SPN, TBX21, NCAM1, CD19, CD33, KLRK1, CD38, CD5
